Paper: PMC7540040
Gene lists read by software from the paper's tables and supplementary files (Rummagene). Names were converted to human gene symbols, whatever the organism studied; row order is not kept.

Column: PATH-252-189-s002.docx-1-Gene_symbol
Caption: Hospital. Primary samples were obtained from 11 BCP‐ALL patients at diagnosis (supplementary material, Table **S1**)  Table S1. Characteristics of BCP‐ALL patients at diagnosis included in this study Table S2. TaqMan gene expression assays used Table S3. Antibodies used in this study  Click here for additional data file
Genes (13): ACTA2, ADAM10, CCL2, COL1A1, CXCL12, FGF1, FGF2, FN1, HSPG2, ICAM1, IL1B, IL6, RACK1

Column: PATH-252-189-s002.docx-1-Gene_symbol_1
Genes (13): ITGA4, ITGAL, JAG1, LAMC1, MMP2, NOTCH1, NOTCH2, PDGFRB, PDPN, TGFB1, TNC, VCAM1, VEGFA
